Gene lists read by software from the paper's tables and supplementary files (Rummagene). Names were converted to human gene symbols, whatever the organism studied; row order is not kept.

Genes (8): ACAN, ACTB, COL2A1, CTSK, IL17A, IL6, MMP3, SOX9
Column: mmc1.docx-5-Gene_Symbol

Paper: PMC13573691
